Source: Rummagene, which extracts columns of genes from supplementary tables. Genes are given as human symbols even where the study used another organism, and not in the table's order.

Genes (15): ABCA7 APAF1 BAK1 DNAJA4 FIS1 GAPDH IAH1 MFF MFN1 MFN2 MT-ATP6 MT-ND6 NNAT OPA1 XIAP
Column: 41380_2023_2372_MOESM1_ESM.pdf-0-Gene

Paper: PMC11153016
